Gene lists read by software from the paper's tables and supplementary files (Rummagene). Names were converted to human gene symbols, whatever the organism studied; row order is not kept.

Genes (133): HERPUD1, ADGRE1, PLA2G6, GAPDH, LYPD1, IRAK1, SH3GL2, DUSP1, CREB3, CITED1, ID3, TFPI2, KCNAB1, CDK14, SEMA7A, ACTB, STAP2, KCNH1, TLR2, PTGS2, PPP1R3B, DUSP2, DACT1, GDF15, NGFR, ADCY1, A2M, SPINT1, NLRP1, EEF1A2, POLN, IRAK4, PRIM2, PCSK9, FOXI3, TLR3, FOXF2, POLD3, SESN2, ASIP, POLR2A, DTYMK, TYRP1, SHC1, TRIB3, EPAS1, FOXO1, OCA2, NPTXR, EMILIN2, FOXD3, NR4A3, NFATC2, DUSP4, PTPRZ1, APBA2, MITF, HSP90AB1, PPM1L, PIF1, AIG1, DUSP5, TYMP, IFIH1, ABCC5, NME6, MT2A, APOE, PLPP3, EDNRB, POLA1, NT5C, ADRA2C, HOOK1, PPIA, MTHFD2, SLC4A11, ALDH6A1, PYCR1, DCT, MAP3K5, DPYD, DPYS, TTN, VGF, HR, SLC30A1, MAFF, CANT1, PLCB4, ASNS, TYR, TLR5, NME1, NEDD9, H3-3A, AK9, NR4A2, TLR4, NFKBIA, SLAMF9, TNC, PDGFC, PRMT8, EPHX2, CTH, NME2, POLM, ZNF83, HSPB1, IRAK2, GSTT2, PRUNE2, BBC3, PCK2, DNAAF11, RPS13, TLR1, MAF, TXNIP, ITIH5, DDX60, NME1-NME2, NME7, IRAK3, HMOX1, PRKCA, TBP, MMP1, NUPR1, DDIT3, FGF1, P3H3
Column: 12918_2018_554_MOESM1_ESM.xlsx-S1_RT-QPCR-SYMBOL
Caption: RNA from malignant melanoma cells was extracted using a mammalian RNA mini preparation kit (RTN**1**)  Table S1-S4 are compiled as supplementary information. Table S1: Oligonucleotides for RT-qPCR arrays. Table S2: Differentially expressed gene set based on RNA-Seq data. Table S3: Validated transcripts. Table S4: enrichment based on directional transcriptomic data. (XLSX 94 kb)

Genes (866): APOE, ZNRF3, LRRC4B, TPP1, HTR7, JAKMIP2, MEIS2, CSMD2, P3H3, CYP2J2, PRCP, IL7, PLXNB3, SORD, NAMPT, IGSF3, IFI6, SH3BP5, IRAK1, KIF1B, KMT2A, LIMK1, FCGBP, CCN2, IGFBP6, SLC20A2, MMP16, PIGB, CACNA1D, ZNF512, DUSP4, KLHL24, ILK, NHSL1, FZD9, NCAPH2, IGSF10, IL17RC, MGAM, HMGA2, BTN3A1, SLC37A2, PPP1R3B, NOL12, C8orf48, ZNF486, HSPA13, CCDC82, PLEKHA7, IL36RN, CEP112, SEMA3B, LRRC8D, TENT5C, STK32A, PGAM1, ABCD1, C2, GRIK2, CTR9, NBR1, PPM1L, TPM2, KLF4, ID4, GPM6A, ANO2, PKIA, EMB, NEDD9, ZMYM4, CD36, RSRP1, ZYX, RABL2A, EBP, TYRP1, KCTD16, DYNC2H1, FAM171B, LDB3, AGPAT5, EVA1A, SAPCD2, VDAC3, MIF, NBPF1, DUSP14, PTGES, PARP14, SESN2, P2RX5, P4HA1, IGFBP2, CATSPERT, OR2C3, NUSAP1, ATP8A1, ADAMTS6, PMS2, PCLAF, TRANK1, SCHIP1, LOC728743, CDCA4, ZNF354C, SNX19, SLC12A7, PIF1, TNFRSF1B, RELT, VDR, PIEZO1, KIF23, STAP2, LIN28B, CELSR1, NADK2, DNAJC3, TRPS1, IFIT1, MX1, HIF1A, SESN3, CTH, CCNL2, ENC1, CEP126, TAOK3, DSEL, TLX2, MYL9, ANKRD28, TTC12, CADPS2, HLA-DQA2, UBE2H, ARAP3, MRC2, PMP2, GOPC, STC2, FOXP2, SLA2, ZC3H11B, NAB2, HLA-DRA, HMGCR, WT1, RGS2, UNC13B, XKR9, TBC1D8B, DDIT3, GDF15, ZNF449, KCNN4, LINGO2, FBXO44, NR3C2, UBE2C, HOGA1, DUS3L, NR4A1, PLPP3, PPFIBP2, MOSPD1, PRSS35, DNAJB4, LRRN3, VWA1, NEGR1, FMN2, NOTCH3, TTC17, HYOU1, SLC10A4, PERM1, HEMK2, AGBL2, DDX39A, SLC9A9, MSANTD4, CITED1, MAN2B2, RNF152, NPTX1, LDLR, PYHIN1, IRAK2, PRICKLE2, PRKAA2, YWHAH, FUCA1, RNF214, STK26, CALCRL, TSG101, PISD, COMMD9, DGAT2, CXCL10, NPPC, CTDSP2, TINCR, CCR6, LYL1, SLC1A3, VGLL3, RAD51, IGFBP3, ZFP14, DENND2B, IL1RAP, OXTR, HJURP, CLIC2, CPN1, SUN1, DBNDD2, STEAP2, CST2, DDR2, CLN6, EPAS1, XYLT1, CPNE7, ACTN2, IGF1R, SPARCL1, SCML2, EMILIN2, CALCOCO1, SLC22A15, CDRT4, RAB5B, CST1, RBMS3, KCNAB1, MOXD1, TRIB3, RNF145, NUPR1, PTPRD, ENPP1, ALDH1L2, MCTP2, PTP4A1, API5, NUP50, IRX6, GABRG2, ANOS1, KALRN, PFKFB3, CREBRF, NF2, POLR3H, SACK1D, FAM184A, BIRC7, TRPV4, EVA1C, ARHGEF12, NR4A3, MCOLN3, BIRC2, HOOK1, PTGER3, POLR3G, RPRD1A, ERO1A, RGS14, UBE2S, MEGF10, SLITRK2, CCDC141, SREBF2, LPCAT1, DNAI4, TANGO2, TLR4, KCNQ3, SLC25A27, CERK, SLC2A1, LGI3, OSBPL10, MUC2, DNAJC6, LMF2, PARM1, MAF, ABAT, LUM, TLR2, MFHAS1, MTSS1, CDC45, FOXO1, SPOP, DNAAF11, PRMT2IP, H2BC14, MMP15, FOXK1, SEMA3A, AEN, SPOCK1, WDR17, PRXL2B, IQGAP2, TSC22D3, ZNF83, KLF10, FOSB, ADGRE1, MYCL, ADGRL3, CLCN3, APOD, MTSS2, SPN, KIFC3, PLEKHG5, PPFIA4, ABCC5, BCL2A1, GPC1, DIPK1C, SAMD4A, CCDC191, PCSK9, PIEZO2, SLIT3, TNFRSF12A, MAPT, COL19A1, GPR3, GALNT7, MYO5B, SAA1, PIM3, TTN, FOS, PALM, IFT172, PINX1, DDX60, RND3, ETNPPL, TP63, CA14, NPAS1, ALDH1A1, PHF21B, RIGI, EEF1A2, TLR3, UBD, XRN1, PRMT8, ING4, TMEM41B, TNS1, GSTP1, CDK14, ARHGAP29, ZNF215, CCNB1, CSRP2, ZNF501, STPG1, MDK, GALNT12, ENO2, ID3, RANGAP1, ARMCX5, PEG10, APOL6, A2M, EGR2, ZNF90, ISCU, AXIN2, CREB3, NALCN, NT5E, CREBZF, DNAJB9, TRO, IL1B, SLC25A25, FRMD5, MYBL2, WARS1, TSPAN5, ATP6V0A1, SH3BGRL2, MTHFR, PMEPA1, ITIH5, NTN4, ZNF701, EGR1, FAM107B, ARCN1, FIG4, MC1R, LIMK2, SEMA7A, CEMIP, PREPL, NRG3, TUBB4B, SHISA2, POLN, SPTA1, PAIP2B, AQP4, POT1, TBC1D22A, LYPD1, SORBS2, CHST9, MUC12, NEURL3, PRRT2, FOXF2, EEPD1, CHAC1, HERPUD1, RUFY3, TNC, SCUBE2, DACT3, IDI1, PDK1, SPATS1, CCDC68, USP28, PLAAT4, SULF1, MPZ, MTFP1, RHOBTB2, KCNH1, IKZF2, ADM2, SLIT2, PGGHG, SLC37A3, BTD, FERMT2, SHANK3, MAGEC1, BCKDHB, PBK, IFIH1, PFKP, BCL11A, LARGE1, HTATIP2, ZNF114, SHTN1, FCRLA, GPC6, GBP4, RGS3, SPOCK2, KBTBD3, ASNS, SIAE, PTPRF, VGF, ARHGAP20, GPR158, BAAT, HNMT, ZNF345, H2AC14, CD74, TMEM184A, TUBE1, IER5, ZFP28, MLC1, IFRD1, SDC1, LRRC4, APBA2, C1S, SYT16, PLOD3, PTGFRN, TRIM4, EXOC4, SPRR2D, RECK, ESCO2, ZMAT1, BNIP3, VCAN, PARP12, FXYD3, MBNL2, MMP2, H1-0, DCT, KDM7A, EIF2AK1, UNC13C, RGL1, SCML1, ZNF214, HOMER1, BUB1B, SIPA1L2, PATJ, TMEM135, ADRA2C, CGNL1, SLC16A3, TES, CLN8, CCN1, APOLD1, PLLP, FXYD6, RCC1, WIPI2, CNTN1, SELL, ZBED5, TIPIN, BRAF, POLR2F, SLAMF9, C21orf91, CARS1, CEP57, PHF19, PFKL, BIVM, MORC1, BIRC3, MOSPD2, TMT1A, EPHA2, TGFB1I1, PRKCA, SEC16B, PRUNE2, CASP1, NIPAL3, LOXL3, PLA1A, IER2, EBF1, SHLD1, CHD5, CCBE1, COL9A3, NLRP1, ACSM3, MAL2, TFEB, RNF216, COBL, CD82, PLCD4, GTSE1, EXTL1, LOXL2, BST2, HSPB1, CEND1, MUC16, PLAG1, PLA2G6, OPTN, HTR2B, THBS1, PRDM16, DEAF1, EHD4, PAQR5, ACAT2, ANXA2, HMOX1, CDH1, CHN2, ARHGEF10L, KLF6, ERO1B, EPB41, BBC3, GPRC5B, ERFE, LTN1, HIVEP3, UBA7, SAMD12, EZH2, AKNA, CADPS, AASDHPPT, OCA2, SLCO4A1, TLE3, BKGD, VPS11, ELFN2, LRCH2, MAP2K1, SNAP25, CCNB2, CASP10, TMEM47, MRE11, LMTK1, SLCO5A1, PDXP, IFI44, GALC, CAMK2A, ANKRD29, FGFR1, HOMER2, DENND1A, CDCA2, WDR91, GALNT14, PTPRZ1, DNAI3, HDHD5, PLPP4, AKR1C2, PGCKA1, NKAIN4, COPB1, B4GALT5, MAML2, SAMD9L, PAPPA, SQSTM1, MAPKBP1, CEP170B, ICAM1, TNFRSF21, FSTL5, UBASH3B, ZCWPW1, MXRA8, PDE1A, NECAP2, SMTN, CHODL, SIDT2, USP47, GALNT6, PEDS1-UBE2V1, ARHGAP26, SERTAD4, ADPRH, CCDC110, LRP3, NEFL, ZNF469, SCIN, OMD, SPINT1, KLF8, HLA-DQB1, SERP1, COL4A5, IFTAP, NMB, SMPD1, SEC14L2, GRK3, SPP1, SUSD5, FRMPD1, INSIG1, DPYSL2, HCFC2, SLC30A1, LCE2A, ZAN, RORA, RAB3IP, MGLL, SAMM50, GUCD1, NELL2, HK1, COL16A1, ITGAM, ABCA12, SLC4A11, PLEKHG4B, DTNA, IKZF3, EPHX2, ARSD, GRIP1, MATK, CPLX2, DISP1, BRWD3, PPT2, CIITA, CCDC90B, TPCN2, CTSL, LYST, FGF13, EZH1, VPS18, ZNF667, MMP3, TUT4, OSGEPL1, NEK1, DTX1, XDH, NPHP1, ST3GAL1, ZC3H4, IGF2BP1, CDH18, MYOF, TXNIP, CTSS, LDOC1, ADM, KCTD12, RANBP1, PARVB, SERPINF1, UPP1, SV2B, TMEM123, SPAG8, IRAG1, TMEM86A, IFT80, FAXDC2, YPEL5, ARL6IP5, THAP7, P4HTM, PDGFC, ROPN1B, RPP25, ZC3H12C, IFITM3, KIAA0930, CYP27A1, PKNOX2, PDZRN3, TMEM50B, SHROOM2, BBS1, BCO2, RGP1, GPR55, VWA5A, MPV17, FOSL2, JUN, PCSK6, SVIL, S1PR3, YAP1, AMPH, GNG11, TAFA5, MBL2, RNF43, PIGV, QPCTL, NCOA7, KSR2, ANKRD42, NUCB2, DPYD, DRAM1, C6orf58, LRP8, ARHGEF2, ZNF790, DTNB, HMGCL, NCS1, NCR3LG1, TMC6, ZNF879, TRIOBP, CNIH3, ATOSB, MUC6, ETFDH, RDX, FGF14, TMCC2, DNER, CD34, FAM133A, CACFD1, ZSCAN30, TRIM5, KLHDC8A, NEK6, CLIC4, GPR161, REPS2, SH3GL2, MAFF, MUC17, MANBA, CARD19, PITHD1, HLA-F, ZNF362, FOXP1, FRY, TTLL12, PTPRS, BNIP3L, MAP9, CAAP1, GLRB, ARHGAP11A, CYFIP2, NPTXR, RNF141, MT2A, SLC4A2, ATP6V0D2, PLCB4, GNA12, ANO5, HR, MYH15, GNG4, TYR, CYP51A1, CBL, CLDN1, APLP2, PTGS2, ALDH1A3, SALL1, CERS4, TFPI2, DACT1, FFAR2, SRSF8, SLC27A4, ENDOD1, NFATC2, AEBP1, MMP1
Column: 12918_2018_554_MOESM1_ESM.xlsx-S2_RNASEQ-SYMBOL

Genes (120): HR, FGF1, NME6, ABCC5, A2M, SHC1, ADRA2C, KCNAB1, NFKBIA, TYR, DDX60, OCA2, H3-3A, IRAK3, POLR2B, PRKCA, PDGFC, NUPR1, HSPB1, MMP1, ASIP, AIG1, PIF1, HERPUD1, APOE, SESN2, SEMA7A, DUSP1, TLR5, NGFR, PPM1L, PRUNE2, PLPP3, PLCB4, NPTXR, FOXF2, POLN, EMILIN2, PCSK9, PLA2G6, TLR4, DACT1, SLC30A1, P3H3, DDIT3, APBA2, ADCY1, IRAK4, PRMT8, STAP2, MAF, CTH, DNAAF11, NR4A3, DPYD, NME1, IFIH1, NR4A2, NME7, SLC4A11, IRAK2, PTGS2, PCK2, POLM, IRAK1, TXNIP, TLR2, POLA1, PPIA, DTYMK, NT5C, NME2, EPHX2, ID3, PYCR1, PPP1R3B, ZNF83, FOXO1, CREB3, TLR1, ADGRE1, POLD3, EPAS1, MTHFD2, PRIM2, GSTT2, NME1-NME2, NEDD9, KCNH1, SPINT1, BBC3, TTN, TRIB3, MAFF, MAP3K5, HOOK1, ACTB, MT2A, HMOX1, TLR3, NFATC2, GDF15, CITED1, ITIH5, MITF, DCT, LYPD1, TNC, EEF1A2, SLAMF9, PTPRZ1, VGF, TYRP1, ASNS, NLRP1, ALDH6A1, SH3GL2, DUSP2, DUSP5, TFPI2
Column: 12918_2018_554_MOESM1_ESM.xlsx-S3_TRANSCRIPTOMICS_VALIDATION-QPCR

Paper: PMC5883534
